Gene lists read by software from the paper's tables and supplementary files (Rummagene). Names were converted to human gene symbols, whatever the organism studied; row order is not kept.

Genes (18): AKR1C2, BRIP1, CDCA2, MMP3, NDRG1, NPR3, NUP210, PBK, PLK4, PROS1, PTGS2, RGL3, SCG5, SPATA18, STMN2, TAF11, TNFRSF11B, UBD
Column: 12943_2015_Article_296.pdf-0-Gene_symbol

Genes (16): CD44, CDH1, CTNNB1, DEPDC1, GADD45B, GAPDH, IGF2R, MMP2, MMP9, MYBL2, NME1, PIERCE1, TIMP1, UBC, VEGFA, VEGFC
Column: 12943_2015_Article_296.pdf-0-Gene_symbol_1

Genes (14): CD44, CDH1, CTNNB1, DEPDC1, GADD45B, IGF2R, MMP2, MMP9, MYBL2, NME1, PIERCE1, TIMP1, VEGFA, VEGFC
Column: 12943_2015_Article_296.pdf-1-Gene

Paper: PMC4320628
